Paper: PMC10070455 (part 2 of 4)
Gene lists read by software from the paper's tables and supplementary files (Rummagene). Names were converted to human gene symbols, whatever the organism studied; row order is not kept.

Column: 41598_2023_32568_MOESM5_ESM.xlsx-Genes_CRunique-symbol
Caption: detected more TADs in the CR condition (8152 vs. 5870 in PR, Supplementary Table **S5**)  Supplementary Table S5
Genes (2039): AAK1, AARD, AASDHPPT, ABCA13, ABCA5, ABCB4, ABCB5, ABCC4, ABCD3, ABRA, ACAA1, ACAD10, ACADS, ACADSB, ACAP3, ACBD6, ACOX3, ACOXL, ACP6, ACRV1, ACSL4, ACSM2B, ACTN2, ACTR10, ACTR2, ACTR3B, ADA, ADAM22, ADAMTS18, ADAMTS4, ADAMTS9, ADAMTSL1, ADAMTSL3, ADAMTSL4, ADAP2, ADCK1, ADCY2, ADCY3, ADCY9, ADGRB1, ADGRE3, ADGRF3, ADGRG6, ADGRL2, ADGRV1, ADIG, ADM, ADORA2A, ADRA1D, ADRM1, AEBP2, AFF2, AFF3, AFG2A, AGPAT4, AGR2, AHNAK2, AHRR, AIF1, AIM2, AK9, AKAP13, AKT1S1, ALDH3A2, ALDH8A1, ALG10, ALG1L2, ALK, ALPK1, ALPK3, ALX1, AMBRA1, AMN, AMPD1, AMPD3, ANAPC10, ANAPC4, ANAPC5, ANGEL2, ANK2, ANK3, ANKFY1, ANKRD13B, ANKRD18A, ANKRD28, ANKRD37, ANKRD42, ANKRD44, ANKRD63, ANKS1A, ANKS1B, ANKUB1, ANO10, ANO3, ANO6, ANP32E, ANTXR1, AOAH, AP1G1, AP3B1, AP3D1, AP4S1, AP5Z1, APAF1, APBB1IP, APC, API5, APOF, AQR, ARAP3, ARCN1, ARF1, ARFGEF3, ARFIP1, ARHGAP11A, ARHGAP11B, ARHGAP19, ARHGAP22, ARHGAP27, ARHGAP28, ARHGAP29, ARHGAP32, ARHGAP42, ARHGAP5, ARHGAP6, ARHGEF10L, ARHGEF26, ARHGEF7, ARID5B, ARL1, ARL13B, ARL14, ARL14EP, ARL15, ARL6, ARL6IP6, ARMC5, ARNT2, ARPC3, ARPC4, ARPC4-TTLL3, ARPP19, ARSB, ARSH, ART3, ARX, ASAH2B, ASAP1, ASB2, ASB9, ASCC3, ASCL5, ASF1B, ASIC2, ASNSD1, ASS1, ASTN2, ASXL1, ASXL2, ASZ1, ATAD2B, ATG10, ATG2A, ATG5, ATG7, ATP13A4, ATP1B1, ATP23, ATP2B1, ATP6V1H, ATP7A, ATP8A1, ATP8A2, ATP9A, ATRAID, ATRNL1, ATXN1, ATXN1L, ATXN2L, ATXN7L1, AUTS2, AXDND1, AZI2, B3GALNT1, B3GLCT, B4GALT3, BACH1, BACH2, BAG4, BAP1, BARD1, BBS12, BBS7, BBX, BCAS2, BCAS3, BCCIP, BCO2, BCS1L, BDH1, BDH2, BICC1, BICD1, BICDL2, BIN1, BIRC6, BLM, BMP2K, BMP4, BNC2, BNIP1, BOD1, BRAF, BRAP, BRD8, BRI3, BRINP3, BRSK2, BSPH1, BTBD19, BTBD9, BTD, BTG3, BUB1B, BUB1B-PAK6, BZW1, C11orf65, C12orf75, C17orf67, C18orf54, C1QB, C1orf141, C1orf21, C2CD2L, C2CD4B, C5orf15, C5orf63, C6orf89, C8orf44-SGK3, C8orf58, C9orf50, C9orf72, CA11, CABIN1, CABLES2, CACHD1, CACNA1C, CACNA1D, CACNB2, CACYBP, CAD, CADPS2, CALU, CAMSAP1, CAMSAP2, CAND2, CAPN6, CAPN7, CAPZB, CARF, CARMIL1, CASK, CASP6, CASP8, CASZ1, CATSPERB, CBLB, CC2D1B, CCAR2, CCDC106, CCDC148, CCDC149, CCDC150, CCDC152, CCDC167, CCDC169, CCDC169-SOHLH2, CCDC170, CCDC171, CCDC174, CCDC182, CCDC191, CCDC192, CCDC3, CCDC39, CCDC43, CCDC6, CCDC77, CCDC90B, CCDC93, CCER1, CCNA1, CCNB3, CCNK, CCSER1, CCSER2, CCT6B, CD163L1, CD164, CD247, CD320, CD34, CD44, CD86, CD96, CDC27, CDC42BPA, CDC42BPB, CDC73, CDH13, CDH19, CDH20, CDH23, CDH4, CDHR3, CDK10, CDK11B, CDK14, CDK17, CDK4, CDKN2AIP, CDYL, CEACAM1, CECR2, CELF2, CEP112, CEP295, CEP76, CEP85L, CERCAM, CERKL, CERS6, CETN3, CFAP221, CFAP36, CFAP46, CFAP58, CFAP97, CFH, CHCHD3, CHCHD4, CHCHD6, CHEK1, CHFR, CHMP1B, CHMP2B, CHMP4C, CHN2, CHRM3, CHRM4, CHRNA7, CHST10, CHST2, CHST9, CILP, CIT, CKAP5, CLASP2, CLCN4, CLDN16, CLIP1, CLPTM1, CLPX, CLSTN1, CLTCL1, CLYBL, CMC2, CMSS1, CMTR1, CNBD2, CNGA2, CNGB3, CNKSR2, CNKSR3, CNOT10, CNOT11, CNOT2, CNOT4, CNOT6, CNTLN, CNTN1, CNTN2, CNTN5, CNTRL, COG3, COL11A1, COL12A1, COL1A1, COL20A1, COL23A1, COL25A1, COL4A1, COL4A3, COL4A4, COL5A2, COLGALT1, COMMD1, COPB2, COPG1, COPS2, COPS5, COPS7A, COPS8, CORIN, CORO2B, CORO6, CORO7, CORO7-PAM16, COX18, CPAMD8, CPB1, CPD, CPE, CPEB3, CPED1, CPNE4, CPQ, CPT2, CR1, CRADD, CRAMP1, CRB1, CRCP, CRIM1, CRISP1, CROCC, CRTC1, CRYBB2, CRYZL1, CSGALNACT1, CSMD2, CSPP1, CSTF3, CTDSPL2, CTNNA1, CTNNA2, CTNNA3, CTNNB1, CTNS, CTPS2, CUL3, CUX1, CWH43, CXCR1, CXorf38, CXorf66, CYB5D2, CYFIP2, CYP11A1, CYP2U1, CYP46A1, CYP4Z1, CYP51A1, CYSTM1, D2HGDH, DAAM2, DAB1, DALRD3, DAPK1, DARS2, DBP, DCAF16, DCDC2C, DCHS2, DCLK1, DCTN3, DDIAS, DDX1, DDX41, DDX46, DDX5, DDX60L, DEAF1, DENND1A, DENND1B, DENND2C, DENND4C, DEPDC1B, DERL1, DGKG, DGKI, DHDDS, DHRS12, DHRS3, DHX32, DIABLO, DIAPH3, DIP2C, DIS3L, DIS3L2, DKKL1, DLEC1, DLG1, DLGAP1, DLGAP2, DLGAP3, DLL1, DMBT1, DMD, DMKN, DNAH14, DNAH17, DNAH7, DNAH8, DNAJB13, DNAJC1, DNAJC10, DNAJC11, DNAJC3, DNAJC7, DNAL1, DNASE1, DNER, DNHD1, DNM3, DOC2B, DOCK1, DOCK10, DOK2, DORIP1, DPAGT1, DPH6, DPP3, DPT, DPY19L1, DPYD, DRC8, DRC9, DRG1, DRGX, DSE, DSG4, DST, DUSP10, DUSP23, DUSP26, DYNC1I1, DYNC1LI2, DYNLT3, DYRK1A, DYRK2, DZIP3, E2F3, E2F5, EAF2, EDA, EDN1, EEF1G, EEF2KMT, EFCAB8, EFCAB9, EFEMP1, EGFLAM, EGFR, EGLN3, EGR2, EHMT1, EIF2AK2, EIF3E, EIF4ENIF1, EIF5AL1, ELF2, ELMO2, ELN, ELOVL1, ELP4, ELP6, EMC2, EML5, EML6, ENPP2, ENPP3, EPB41, EPB41L1, EPB41L2, EPB41L3, EPB41L4A, EPB41L5, EPG5, EPHA4, EPHX1, EPM2A, EPS8, EPSTI1, ERC1, ERC2, ERCC6L2, ERH, ERI1, ERICH1, ERICH6B, ERO1A, ERVMER34-1, ESR2, ESRRG, ESYT3, ETS2, ETV6, ETV7, EVI5, EVL, EXD1, EXD3, EXOC1, EXOC3, EXOC4, EXOC5, EXOC6B, EXTL1, EYA2, EYS, FAAH2, FAM110B, FAM110D, FAM111A, FAM120C, FAM13A, FAM153A, FAM181A, FAM185A, FAM193B, FAM20B, FAM228B, FAM81A, FANCC, FAR2, FARP1, FBN1, FBXL17, FBXO11, FBXO22, FBXO36, FBXW11, FBXW7, FBXW8, FCAR, FCHO2, FDXR, FERRY3, FGD3, FGF12, FGF20, FGFR1, FGFR2, FGFRL1, FGGY, FHDC1, FHL5, FILIP1L, FKTN, FLT3LG, FMN1, FMNL1, FMNL2, FNBP4, FNDC3B, FNIP2, FOCAD, FOXA1, FOXA2, FOXD2, FOXJ2, FOXN3, FOXP1, FRAS1, FRG1, FRG2C, FRK, FRMD1, FRMD3, FRMD4A, FRMD5, FRMD6, FRMPD1, FRMPD4, FRRS1, FRYL, FUS, FXR1, FYRD1, GAB2, GABBR2, GABPB1, GABRG3, GABRQ, GADL1, GALNS, GALNT15, GALNT7, GALNT8, GALNTL5, GALNTL6, GDI2, GDPD2, GFM2, GFOD1, GGA1, GGACT, GGCX, GGT1, GINS1, GJB4, GJB5, GKAP1, GLDN, GLI1, GLI3, GLI4, GLIS1, GLOD4, GLRA2, GLRA3, GLTPD2, GLYATL1, GMDS, GMNC, GMNN, GNA14, GNAL, GNAQ, GNAT1, GNB4, GNG7, GNL2, GNPDA1, GNPNAT1, GOLGA4, GOLGA6L10, GOPC, GPATCH3, GPC1, GPHRA, GPN3, GPR135, GPR137C, GPR155, GPR156, GPR160, GPR61, GPSM2, GPSM3, GRAMD1C, GRAP2, GRB10, GRIA3, GRIFIN, GRIN2B, GRIN3A, GRK3, GRM5, GRM7, GSE1, GSK3B, GSTO1, GTF2B, GTF2E2, GTF3C3, GUCY2F, GULP1, GXYLT1, HACD1, HACE1, HACL1, HADH, HAO1, HAO2, HAPLN1, HBG2, HBS1L, HCRTR2, HDAC2, HDAC8, HDAC9, HDDC3, HEATR5B, HECTD1, HECW1, HELLS, HERC1, HERC6, HHAT, HIF1A, HIP1, HIVEP3, HJURP, HLA-DRB1, HM13, HMCN2, HMGB1, HMGN2, HMHB1, HMX3, HNF4A, HOMER2, HOXD10, HOXD9, HPN, HPRT1, HPSE2, HRH1, HRNR, HS3ST1, HSD17B11, HSP90AA1, HSPA12A, HTATIP2, HTR2A, HTR7, HTRA4, HUWE1, ICA1, IDE, IFIH1, IFT140, IFT20, IFT22, IFT57, IGF1R, IGSF11, IGSF8, IKZF2, IL15RA, IL17D, IL18R1, IL18RAP, IL1R1, IL1RAPL1, IL23R, IL36RN, IMMP2L, IMP4, IMPA1, IMPDH2, INHBE, INPP4B, INSL6, INTS12, INTS6, IPCEF1, IQCJ-SCHIP1, IQCK, IQSEC2, IRS1, ISG20, ISM1, IST1, ISY1, ISY1-RAB43, ITGA1, ITGA9, ITGAM, ITGAV, ITGB3BP, ITIH2, ITM2B, ITPK1, ITPR1, ITPR2, IVNS1ABP, JADE3, JAK1, JAKMIP2, JAM2, JAZF1, JOSD1, JRKL, KANK4, KANSL1L, KAZN, KCMF1, KCNA2, KCNA7, KCNAB2, KCNB2, KCNC1, KCNC3, KCNG2, KCNH5, KCNIP1, KCNIP4, KCNJ6, KCNJ9, KCNK1, KCNK9, KCNMA1, KCNQ3, KCTD1, KCTD2, KDM2B, KDM6A, KIAA0319, KIAA0586, KIAA0825, KIAA1217, KIF11, KIF13A, KIF1B, KIF22, KIF26B, KIF4A, KIF5B, KIF7, KIR3DL1, KIR3DL2, KIRREL3, KIZ, KLC4, KLF12, KLF13, KLF3, KLHL24, KMT2A, KNDC1, KRCC1, KREMEN1, KREMEN2, KRT13, KRT72, KRTAP16-1, KRTAP17-1, KRTAP19-1, KRTAP5-10, KRTDAP, KSR2, KYAT1, L3MBTL4, LAMA2, LAMA3, LARGE1, LARP1B, LATS1, LAYN, LCOR, LCP1, LDLRAD3, LDLRAD4, LELP1, LEO1, LEPR, LETM2, LGR5, LHX5, LHX9, LIFR, LIN52, LIPE, LMBRD1, LMLN, LMNA, LMNTD1, LMOD3, LMX1B, LPAR6, LPP, LRAT, LRBA, LRCH1, LRIG1, LRP2BP, LRP6, LRRC31, LRRC49, LRRC75A, LRRC8C, LRRC9, LRRD1, LRRIQ1, LRRN3, LRTM3, LSM1, LTBP1, LTN1, LYPLAL1, LYRM4, LYST, MACC1, MAFF, MAGEA9, MAGEL2, MAGI1, MAGI2, MAGI3, MAMDC2, MAML2, MAML3, MAMLD1, MAN1A2, MAP1B, MAP2, MAP3K13, MAP3K19, MAP3K7, MAP4, MAP9, MAPK10, MAPK6, MAPK8, MAPKBP1, MAPRE2, MARK3, MARVELD3, MAST2, MAT2A, MAU2, MBOAT2, MCC, MCCC2, MCF2L, MCMDC2, MCPH1, MCTP1, MCU, MCUB, MDM4, ME3, MECOM, MED13L, MED15, MED19, MED23, MEGF10, MEGF9, MEIG1, MEIKIN, MEIOC, MELK, METTL16, MEX3B, MFAP3, MGAM, MGAM2, MGAT1, MGAT4C, MGAT5B, MGLL, MGST1, MGST2, MIA3, MIOS, MIPOL1, MITD1, MITF, MKRN2, MKRN2OS, MLKL, MLLT10, MLLT3, MMADHC, MMP1, MMP13, MMP27, MMRN2, MOK, MOXD1, MPDZ, MPP4, MPPED2, MPV17, MRC1, MRFAP1L1, MRGPRG, MRGPRX3, MROH2A, MROH7, MROH9, MRPL1, MRPL2, MRPL30, MRPL37, MRPL57, MRPS14, MRPS27, MRPS28, MS4A15, MSI2, MSRB3, MSX2, MTCH2, MTERF1, MTFMT, MTFR1, MTHFD1L, MTHFSD, MTMR10, MTRF1, MUC2, MX1, MYDGF, MYH10, MYH11, MYH15, MYL5, MYLK, MYLK2, MYO10, MYO16, MYO1B, MYO1E, MYRIP, MYT1L, MZT1, N4BP2, NAA25, NAALADL2, NABP1, NAGS, NALCN, NAP1L1, NAV3, NBEAL1, NBPF3, NCAPG, NCBP2L, NCK2, NCKAP5, NCOA2, NCOA3, NCOA6, NCOR1, NCS1, NDEL1, NDUFA7, NDUFAF3, NDUFAF4, NDUFAF5, NDUFB9, NEB, NEBL, NECAP1, NEDD4L, NEK1, NEK10, NEK7, NEUROG2, NEXN, NF1, NFAT5, NFIB, NFKB1, NFRKB, NFYA, NGLY1, NHLRC3, NHS, NIM1K, NIPA2, NKIRAS2, NKX2-4, NLGN1, NLN, NLRC5, NLRP1, NMD3, NME7, NME9, NMNAT2, NNT, NOC4L, NOD1, NOL4, NOL4L, NOP58, NOS1AP, NOTCH3, NOTCH4, NOTO, NOXA1, NPAS3, NPY, NPY1R, NR1H2, NR1I2, NRAS, NREP, NRG1, NRG4, NRP2, NRXN1, NRXN3, NT5DC2, NTF4, NTMT1, NTNG1, NTPCR, NTRK2, NTRK3, NUAK1, NUDC, NUDT4, NUDT8, NUF2, NUP153, NUP43, NUTM1, OARD1, OCA2, OFD1, OLFM2, OLFM3, OMA1, OPALIN, OPCML, OPHN1, OPN1LW, OPN1SW, OPRM1, OR2AE1, OR5V1, OR7G1, OR8B3, ORC3, OSBPL10, OSBPL2, OSBPL3, OSBPL8, OSBPL9, OSTC, OSTN, OTUD7A, OTULIN, OVOL2, OXR1, OXSM, P2RX6, P2RY11, P3H2, PACRG, PACRGL, PAK1IP1, PAK6, PALLD, PANX3, PAPSS1, PAQR3, PAQR4, PARD3, PARD3B, PARK7, PARP4, PARVG, PATJ, PBXIP1, PCCA, PCDH1, PCDH11X, PCDH15, PCDH7, PCDHGA1, PCED1B, PCF11, PCNT, PCNX1, PCNX2, PCSK5, PCSK6, PCYT1A, PDCD6, PDCL, PDE10A, PDE11A, PDE1A, PDE3A, PDE3B, PDE7A, PDGFA, PDGFC, PDHX, PDK1, PDLIM2, PDPR, PDXDC1, PDZD11, PEBP1, PEBP4, PEG10, PELI1, PELI3, PEX26, PEX5L, PEX7, PFKL, PGCKA1, PHACTR2, PHACTR3, PHF3, PHF6, PHF7, PHIP, PHKA2, PHTF2, PHYHD1, PI4K2A, PIEZO2, PIF1, PIGL, PIGS, PIGZ, PIK3AP1, PIK3C2G, PIK3CD, PIK3R1, PIP4K2A, PITPNA, PIWIL3, PJA2, PKD1L3, PKIB, PKMYT1, PKNOX1, PKNOX2, PLAC9, PLCB1, PLCB2, PLCB4, PLCE1, PLCXD2, PLD1, PLEKHA3, PLEKHB2, PLEKHD1, PLEKHG1, PLGRKT, PLP2, PLXDC2, PLXNA4, PMEPA1, PNCK, PNISR, PNKP, PNPLA3, POC1B, POFUT3, POLG2, POLN, POLR2M, POLR3C, POMT2, POP4, POTEE, POTEF, POU1F1, POU2AF2, POU2F2, PPA1, PPA2, PPAN, PPAN-P2RY11, PPCDC, PPEF1, PPHLN1, PPIC, PPIL1, PPOX, PPP1R14C, PPP1R15B, PPP1R16B, PPP1R42, PPP1R8, PPP2R2A, PPP3CA, PPP3R2, PPP6R3, PRB2, PRCP, PRDM2, PRELID2, PRICKLE3, PRKACA, PRKACB, PRKCE, PRKX, PROSER1, PRPF19, PRPS1, PRPS2, PRR20E, PRR27, PRR5, PRRC2A, PRSS23, PRSS51, PRSS55, PSD3, PSMB7, PSMC4, PSMD1, PSMD11, PSMD2, PSMG2, PTAR1, PTBP2, PTCD1, PTCD2, PTCH2, PTCHD4, PTH, PTH2R, PTK2, PTK2B, PTK6, PTPN22, PTPN3, PTPN9, PTPRD, PTPRG, PTPRM, PTPRN2, PTPRS, PTTG1, PUM1, PUM2, PXDNL, QDPR, QRFPR, QTRT2, R3HCC1L, RAB11FIP5, RAB27A, RAB37, RAB3C, RAB40A, RAB41, RAB42, RAB6A, RABGAP1L, RAD51AP1, RAD51B, RAG1, RAI1, RALGAPA2, RAP1A, RAP1GAP2, RAP2A, RAPGEF2, RAPGEF5, RARB, RASGEF1A, RASGEF1C, RASGRF1, RASGRF2, RASGRP1, RASSF3, RB1, RB1CC1, RBBP4, RBBP8NL, RBL1, RBM22, RBM46, RBMS3, RBPJ, RBPMS, RCC1L, RDX, REC114, RECK, REDIC1, REEP3, REL, RELA, RELL1, REPS1, RERE, RERG, RET, RFX3, RFX8, RGL1, RGSL1, RHBDD2, RHCE, RHOD, RIMKLB, RIMS2, RIPPLY2, RMDN3, RNF13, RNF130, RNF14, RNF146, RNF180, RNF185, RNF216, RNF220, RNF25, RNF32, RNF38, RNF4, RNGTT, ROBO1, ROCK2, ROPN1L, RORA, RPL14, RPL24, RPL35A, RPL39, RPLP0, RPP25L, RPS15A, RPS23, RPS29, RPS6, RPS6KA3, RPS6KA5, RPS6KL1, RPSA2, RRM1, RRM2, RSPH10B, RSPO2, RSRC1, RTCA, RTF1, RTTN, RUNX1, RUNX3, RYBP, S100Z, S1PR3, SACK1H, SALL3, SAMD12, SAMHD1, SAP130, SARAF, SASS6, SATB1, SATB2, SBNO1, SCAF11, SCD5, SCFD2, SCHIP1, SCML1, SCN1B, SCNN1G, SCYL2, SEC22C, SEC31A, SEL1L3, SEMA3C, SEMA3D, SEMA3E, SEMA3F, SEMA6D, SENP6, SENP7, SERGEF, SERPINB13, SETBP1, SETD2, SETD3, SETD4, SF3B6, SFPQ, SFRP1, SFXN5, SGCE, SGCZ, SGF29, SGO1, SGO2, SGPP2, SH2D4A, SH3GL1, SH3GL3, SH3KBP1, SH3PXD2B, SH3TC1, SH3TC2, SHPRH, SHROOM1, SHTN1, SIL1, SIM2, SIN3A, SKA3, SKAP2, SKIC8, SLAMF1, SLC12A4, SLC13A1, SLC22A1, SLC25A1, SLC25A12, SLC25A13, SLC25A24, SLC25A26, SLC25A28, SLC25A31, SLC25A38, SLC26A8, SLC27A5, SLC27A6, SLC2A7, SLC34A2, SLC35F1, SLC35F2, SLC35F3, SLC35F5, SLC36A2, SLC38A6, SLC39A11, SLC39A14, SLC39A8, SLC44A1, SLC4A10, SLC4A7, SLC51A, SLC5A10, SLC5A9, SLC60A2, SLC71A1, SLC7A11, SLC8A2, SLC9A9, SLC9B1, SLC9B2, SLC9C2, SLCO1B1, SLCO3A1, SLFN12L, SLIT1, SLIT2, SLITRK5, SLU7, SLURP1, SMAD9, SMARCA4, SMARCAD1, SMIM12, SMS, SMTN, SMYD3, SMYD5, SNAP29, SNCAIP, SND1, SNRPB, SNRPC, SNTA1, SNTB1, SNX14, SNX19, SNX24, SNX29, SNX6, SORBS1, SORCS1, SORCS2, SORCS3, SORL1, SOS1, SOWAHA, SOWAHC, SOX7, SP3, SPARCL1, SPATA13, SPATA2L, SPDYA, SPDYE1, SPECC1L, SPESP1, SPHKAP, SPIRE1, SPMIP5, SPON1, SPRYD3, SPTAN1, SQLE, SRGAP2, SRMS, SRPK1, SRPX2, SSBP1, SSMEM1, ST3GAL3, ST8SIA6, STAB2, STAC, STARD13, STARD4, STAT2, STIM1, STK10, STK3, STK32A, STK39, STK4, STMND1, STRADB, STX8, STXBP5, SUCLG2, SUCO, SUGCT, SUMF1, SUSD2, SV2B, SV2C, SWT1, SYCP1, SYCP2, SYCP2L, SYNE2, SYNJ2, SYNPO2L, SYT1, SYT14, SYT17, SYTL4, TAB2, TACC3, TAF12, TAF15, TANC2, TAOK1, TAS2R5, TASP1, TATDN1, TAX1BP1, TAX1BP3, TBC1D17, TBC1D19, TBC1D2, TBC1D22A, TBC1D22B, TBC1D30, TBC1D32, TBC1D4, TBC1D5, TBC1D8, TBC1D9B, TBCC, TBL1XR1, TBR1, TBX10, TBX15, TCEA1, TCERG1, TCF12, TCF4, TCF7L1, TCN2, TCP11L1, TDRD3, TEAD2, TEAD3, TEFM, TEKT1, TENM2, TERB2, TERF2, TEX10, TG, THADA, THAP9, THEM6, THEMIS, THOC2, THOC3, THOC6, THRB, THSD4, TIAM1, TIGD4, TIPE1, TJP2, TLL2, TLN2, TLR8, TM4SF1, TM9SF4, TMC1, TMCO5A, TMEM101, TMEM109, TMEM114, TMEM116, TMEM117, TMEM129, TMEM135, TMEM164, TMEM167A, TMEM170B, TMEM184B, TMEM209, TMEM217, TMEM237, TMEM266, TMEM41B, TMEM47, TMEM63A, TMEM63C, TMEM70, TMLHE, TMPO, TMPRSS15, TMPRSS2, TMSB10, TMTC1, TMTC2, TMTC3, TMX2, TNFAIP1, TNFRSF21, TNFSF8, TNKS, TNPO1, TNRC6B, TNS2, TNS3, TNXB, TOM1, TOMM5, TOR3A, TP53I3, TP53INP2, TPD52, TPH2, TPRG1L, TPT1, TRABD2A, TRAF6, TRAK2, TRAP1, TRAPPC6B, TRAPPC8, TRAPPC9, TRDN, TRIM2, TRIM24, TRIM4, TRIM43, TRIO, TRMT10B, TRMT10C, TRMT13, TRMT1L, TRPC4AP, TRPC7, TRPM3, TRPM7, TSC22D1, TSC22D3, TSG101, TSGA10, TSLIG1, TSN, TSNARE1, TSPAN11, TSPAN31, TSPAN5, TSPEAR, TSPYL1, TTC14, TTC17, TTC19, TTC21B, TTC23L, TTC27, TTC29, TTC33, TTC39A, TTC6, TTC7A, TTC7B, TTC8, TTI2, TTLL1, TTLL5, TUSC3, TVP23C, TVP23C-CDRT4, TXNDC11, TXNDC16, TYRO3, UACA, UBA6, UBAP2, UBE2D3, UBE2E3, UBE2O, UBE2Q1, UBE2S, UBE4B, UBIAD1, UBR1, UBR3, UBTD1, UBXN2A, UCHL5, UEVLD, UFL1, UFSP2, UIMC1, ULBP3, UMPS, UNC119, UNC45A, UNC79, UNC93B1, UPF2, UQCC5, UQCR10, USH2A, USP34, USP39, USP42, USP45, USP53, USP9X, UST, UTF1, UTP14A, UXS1, VANGL2, VAT1L, VAV3, VDR, VEPH1, VIPAS39, VMA22, VMO1, VPREB3, VPS13B, VPS13C, VPS33A, VPS50, VPS54, VRK2, VRTN, VSIG10, VTI1A, VWA3A, VWDE, WDFY3, WDR11, WDR12, WDR20, WDR25, WDR37, WDR4, WDR6, WDR70, WHAMM, WHRN, WIPI1, WIPI2, WNK3, WRAP73, WWOX, WWP1, XK, XKR5, XRCC5, XRRA1, XTBD1, XYLT2, YAP1, YEATS2, YEATS4, YIPF6, ZBTB1, ZBTB11, ZBTB25, ZBTB35, ZBTB45, ZC2HC1B, ZC3H13, ZC3HAV1, ZCWPW2, ZDHHC14, ZDHHC19, ZDHHC22, ZDHHC23, ZFAND3, ZFAND5, ZFAND6, ZFPM2, ZFYVE16, ZFYVE27, ZKSCAN2, ZMAT5, ZMYM2, ZNF106, ZNF114, ZNF124, ZNF140, ZNF142, ZNF143, ZNF18, ZNF25, ZNF280D, ZNF30, ZNF318, ZNF331, ZNF333, ZNF33B, ZNF354A, ZNF365, ZNF37A, ZNF383, ZNF385D, ZNF396, ZNF407, ZNF417, ZNF430, ZNF431, ZNF438, ZNF462, ZNF516, ZNF548, ZNF557, ZNF580, ZNF581, ZNF582, ZNF596, ZNF629, ZNF638, ZNF671, ZNF674, ZNF70, ZNF704, ZNF74, ZNF765, ZNF782, ZNF789, ZNF821, ZNF830, ZNF85, ZNF853, ZNF878, ZPBP, ZSCAN25, ZSCAN5A, ZZEF1

Column: 41598_2023_32568_MOESM3_ESM.xlsx-Genes_AA-genes
Caption: pairs; their quality metrics and the proportion of mouse reads were comparable (Supplementary Table **S3**)  Supplementary Table S3
Genes (221): ABCA2, ABCC8, ABHD17C, ACTBL2, ADGRF4, ADM2, ADNP, AFF4, ALG12, ANAPC2, AQP1, ARHGEF7, ARNT2, ATP11A, BANK1, BCAS4, BCL2, BRD1, C4orf17, C4orf54, C8orf44-SGK3, C9orf78, CASQ2, CCDC122, CCN3, CCNI2, CCR6, CD2AP, CEMIP, CEP43, CIMIP2A, CLINT1, COLEC10, COMMD6, CPAP, CRELD2, CYP2U1, CYSRT1, DAPP1, DDIT4L, DENND6B, DGKH, DHX9, DNAJB14, DOK2, DPM1, DPP7, DSCAML1, EBF1, EMCN, EMP1, ENOX1, ENTPD2, ESYT2, ETNPPL, EXT1, FAM234B, FNBP1, FUT7, GAPT, GDF9, GFRA2, GHRHR, GPALPP1, GPBP1, GPR18, GPR183, GPR31, GRIN1, GSG1, GTF3A, H2AZ1, HADH, HDAC10, HEBP1, HIF1AN, IDO1, IDO2, IL12B, IL13, IL17REL, IL4, IL5, INMT, IRF1, KCNJ11, KDSR, KIF3A, KLB, LACC1, LAMTOR3, LDHAL6A, LDHC, LEAP2, LIAS, LMO7, LOC400499, LRRC26, LSM11, MAB21L3, MAL2, MAN1B1, MAPK11, MAPK12, MCMDC2, MESD, MINDY4, MIOX, MLC1, MNX1, MOCS3, MOV10L1, MTIF3, MTTP, NCAPG2, NCR3LG1, NDOR1, NDUFB8, NHLH2, NKAPL, NPDC1, NPFFR2, NPL, NPTX2, NUCB2, NUFIP1, OR12D2, OR14J1, OR2J1, OR2J2, OR2J3, OSTC, PANX2, PAPSS1, PARD6B, PAX2, PDE4D, PGBD1, PIM3, PLK2, PLXNB2, PPP1R42, PPP3CA, PPP6R2, PRM1, PRM2, PRM3, PTGES, PTPRN2, RAD50, RASL11A, RFC1, RMI2, RNF145, RNF17, RNF224, RPL21, RPL34, RPL9, SAMD12, SAPCD2, SBF1, SC5D, SEC31B, SELENOO, SEPTIN8, SERPINB5, SGK3, SGMS2, SHCBP1L, SHROOM1, SLC22A15, SLC34A3, SMIM2, SNX18, SOCS1, SORL1, SOWAHA, SOX1, SSNA1, TCF24, TEX29, TM9SF2, TMEM203, TMEM210, TNFRSF11B, TNP2, TOR1A, TOR1B, TPRN, TRABD, TRMT10A, TSG101, TSHB, TSPAN2, TTLL8, TUBB4B, TUBGCP6, UAP1L1, UBAC2, UBE3C, UBLCP1, UCHL3, UGDH, UQCRQ, USH1C, USP12, USP20, VANGL1, VPS4B, WDR19, XPO7, ZBED4, ZCCHC10, ZKSCAN3, ZKSCAN4, ZMAT4, ZSCAN12, ZSCAN23, ZSCAN26, ZSCAN31

Column: 41598_2023_32568_MOESM3_ESM.xlsx-Genes_BB-genes
Caption: pairs; their quality metrics and the proportion of mouse reads were comparable (Supplementary Table **S3**)  Supplementary Table S3
Genes (54): ADGRV1, AIPL1, CACNA1E, CCDC60, CEP112, CLNK, COX7B2, CRISP1, CYTL1, DEFB113, DEFB114, FST, GALNT17, HNF4G, HSPB8, IAPP, IER5, LOC728392, LYSMD3, MACROD2, MR1, MRGPRX1, NLRP1, NLRP11, NLRP13, NLRP4, NLRP5, NLRP8, PGK2, PIMREG, PITPNM3, POLR3G, PTPN5, PYROXD1, RECQL, RFPL4A, RFPL4AL1, SGK1, SLC2A12, SLCO1A2, SRRM4, STK32B, STX6, STX7, TAAR1, TAAR2, TAAR5, TAAR6, TAAR8, TAAR9, VNN1, VNN2, WSCD1, ZNF518B

Column: 41598_2023_32568_MOESM3_ESM.xlsx-Genes_AB-genes
Caption: pairs; their quality metrics and the proportion of mouse reads were comparable (Supplementary Table **S3**)  Supplementary Table S3
Genes (133): ACOD1, ADCYAP1R1, ADH1A, ADH1B, ADH1C, ADH7, ADPGK, ADRA1A, AGTR1, AKAP11, ATF7IP, ATOH1, AVL9, BMP4, BTBD18, CD276, CENPQ, CFAP161, CLEC16A, CLN5, CLSTN2, CP, CPA3, CPB1, CTNND1, DGKH, DNAAF2, DTNA, EFL1, EIF4E, ENOX1, EPSTI1, FAM216B, FBXL3, GLUL, GLYATL3, GNA13, GPR149, GRID2, GRIN2B, GYG1, HCN4, HLTF, HMSD, HPGDS, HPS3, IL16, INSYN1, ITPRID1, KAZN, KCTD12, KLHDC1, LMO7, LRR1, LSM5, LYAR, MAPRE2, MBNL1, MED30, METAP1, MEX3B, MFSD6L, MGAT2, MME, MMUT, MRTFB, NEO1, NEUROD6, NGF, NPTN, NSG1, OTOL1, P2RY1, PDE1C, PDE4D, PDLIM5, PIK3R5, PIK3R6, PLOD2, PLSCR1, PLSCR2, PLSCR4, PLSCR5, POLE2, PPP1R17, PPP1R2B, PTCHD4, RAB3C, RAP1GDS1, RAP2B, REC114, RGS16, RGS8, RGS9, RGSL1, RMI2, RNASEL, RPL36AL, RPS29, SAMD12, SERPINB10, SERPINB2, SERPINB7, SERPINB8, SGCD, SGK1, SI, SLC5A7, SMARCAD1, SPDYE4, ST6GAL2, STARD5, STMN4, STPG2, STX18, SULT1C3, TAFA5, TEDDM1, TIMD4, TLNRD1, TMC3, TMEM108, TMEM232, TNFSF11, TRIM42, TSHZ2, TSPAN5, UNC5C, ZBTB49, ZIC1, ZIC4, ZMAT4, ZNF648

Column: 41598_2023_32568_MOESM3_ESM.xlsx-Genes_BA-genes
Caption: pairs; their quality metrics and the proportion of mouse reads were comparable (Supplementary Table **S3**)  Supplementary Table S3
Genes (200): ABCC2, ABTB3, ADGRD1, ALPK1, AMER2, ANK2, ANKRD6, AP1AR, ARLN, ARSJ, ASCL4, ASPA, ATP2B2, AURKC, C20orf202, C5orf15, CALN1, CAMK2D, CASP6, CAST, CATSPERE, CCDC60, CETN3, CFI, CHST1, CHUK, CIT, CMKLR1, COG6, COL25A1, CPN1, CRISPLD1, CRY1, CUTC, CWF19L1, CWH43, DEFB125, DEFB126, DEFB127, DEFB128, DEFB129, DESI2, DLGAP1, DNMBP, DRC8, DUXA, EGF, ELOVL6, ENPEP, EPPIN, EPPIN-WFDC6, ERAP1, ERAP2, ERLIN1, ETNPPL, FABP2, FAM241A, FLT3, FSTL4, GALNT17, GAR1, GDAP1, GOLGA8B, GPR12, HADH, HS3ST2, JPH1, KCNC1, KIAA1671, LARP7, LEF1, LHFPL6, LHFPL7, LMBR1, LNPEP, LNX2, LOXHD1, LRIT3, LRMDA, LYRM2, MBLAC2, MCUB, MDN1, MEF2C, METTL14, MRGPRX3, MRGPRX4, MTMR6, MTUS2, MYOD1, MYOZ2, N4BP2, NDST3, NDST4, NEUROG2, NHLRC3, OR1A1, OR1A2, OR1D2, OR1D4, OR1D5, OR1E1, OR1E2, OR1G1, OR3A1, OR3A2, OR3A3, OTOG, PABPC3, PAN3, PDE5A, PEG3, PI15, PITX2, PIWIL3, PLA2G12A, POLR1D, POLR3G, PRDM4, PRKAB1, PROKR2, PROSER1, PRSS12, PSMF1, PTPRN2, PWP1, RAD21L1, RAN, RAP1GAP2, RBM33, RHOH, RNF32, RRH, RSPO4, SAA2, SAA2-SAA4, SAA4, SAAL1, SEC24B, SEC24D, SEM1, SERGEF, SFSWAP, SGSM1, SHH, SIRPB1, SIRPD, SIRPG, SLC14A1, SLC14A2, SLC25A13, SLC6A1, SLC6A11, SMIM17, SMYD3, SPATA22, SPINT3, SPINT4, ST8SIA5, STX2, SUDS3, SYNPO2, SYT13, TAOK3, TBX5, TIFA, TMEM161B, TMEM233, TMEM74B, TPH1, TRAM1L1, TSNARE1, UGT8, USH1C, USP29, USP53, VDAC1, WFDC10A, WFDC10B, WFDC11, WFDC13, WFDC3, WFDC6, WFDC8, WFDC9, WNT7A, WSCD2, ZBTB16, ZFHX3, ZFP28, ZGRF1, ZIM2, ZIM3, ZNF264, ZNF470, ZNF470-DT, ZNF471, ZNF71, ZNF805, ZNF835
